Source: Rummagene, which extracts columns of genes from supplementary tables. Genes are given as human symbols even where the study used another organism, and not in the table's order.

Genes (263): CAMTA2, VPS53, GOT2, RETREG3, ALKBH5, GNB5, ITFG2, BAIAP2, RASL10A, NETO1, DENR, SLC35E4, ANKRD27, MAPK3, HSD17B12, MAPRE2, ATF5, FBXL15, PDHA1, GSG1L, TLNRD1, ALG11, PCSK2, CDCA5, RYR1, FAM171A2, ZNF365, KCNH4, RANGAP1, PRR36, TBC1D30, BRI3BP, CCKBR, RHOV, PRMT7, KANSL2, YBX2, ELMOD1, NYNRIN, BMP2, MRTFA, MESP1, RRAD, GLYR1, ZNF562, WDR24, ULK1, NRXN3, EEF2, ZNF778, RERG, CPNE6, HSD11B1L, NOPCHAP1, PCNT, SIRPB1, MYADM, ORC6, ZPR1, BCAS4, B3GNT4, SKA3, EEF1A2, GRK3, ZBTB25, OSBP2, POU6F1, MINDY3, MOCOS, ESRP2, EPS8L2, TIPE1, PPP2R2D, R3HDM2, ZSCAN5A, CNKSR2, TP53I11, RTL8B, CNMD, WASF3, FBXL20, LRRC37B, ATP2A2, RHOXF1, CDIP1, ZFP90, HERC1, SRRM4, LRRC4B, VRK1, GRIK1, CCNE1, IL34, RTN2, MYCBP2, PALM3, BRMS1L, RAD23A, GCHFR, RBM12, ZNF335, RIMBP2, RASGRP1, BRSK1, KIRREL2, CDKN3, RMC1, TAC3, ASGR1, DHRS11, DET1, TMEM59L, ATP1A3, NELL2, DIRAS1, PAK3, NAPB, WARS1, EPN1, SLC16A8, SMARCA1, RASL11A, ZDHHC22, TPCN2, CD226, ARL2BP, CKAP2, AHSA1, ZBTB45, ARHGAP44, ARK2N, ZGLP1, BCL7A, SNAP29, SLC1A6, NOS2, NAPA, SPINT2, WFDC1, KIF3B, PWWP2B, MEI1, SBK1, PDCD11, FBXW9, ST8SIA1, CEND1, SLC25A42, ZNF263, ZNF48, PTRH2, CORO6, ZDHHC5, PTPRO, LTBP4, SLC2A11, VWCE, ZNF681, SEPTIN5, PORCN, ASPHD2, PITPNM3, KCTD1, ELOVL3, MAZ, NOMO1, CHTF8, OCEL1, FAR2, LRFN3, RGS6, ZNF57, TRIB3, ZSCAN2, UNC119, STAC2, SP6, CAPRIN1, FDXACB1, STIP1, PPTC7, CASK, SYNGR4, ZNF430, DPF1, SARM1, DHDH, MAP3K14, CRK, ZNF711, INTS6, ZFP91, CPNE7, EPOP, NCAN, UBFD1, CORO7, DZIP1, CANT1, B9D1, RNF128, PTCHD1, RRP7A, DOK5, SYT12, UBE2I, FMNL1, TBCEL, MIP, ZNF385C, USP5, ZNF91, MPHOSPH8, HAS3, SUGT1, GAREM1, RBM11, COCH, UTP4, ALOX12B, SPRYD3, BTBD1, CAPN5, GID8, DENND5B, PPP1R13B, TCEA2, TLE6, CNTN5, C11orf71, SUGP2, GEMIN7, WFDC2, DACT3, INTS5, GRB2, SHF, AIRE, ISLR2, SRP54, RDH11, STMN3, C16orf95, CSNK2A1, WDR25, NPIPB12, NDEL1, KLK5, RTN4R, MAMLD1, APC2, ZNF528, KRTAP5-9, VAPB, EPX, SLC35F2, GID4, ZCCHC12, SCAF1, ST13, PTGES3, GALR2, MMD
Column: elife-70779-fig8-data2.xlsx-Raw_enrichment_results-Unnamed_694
Caption: of the adjusted p-value of each term. See also Figure 8—source data 1 and **Figure 8—source data 2**  Enrichment results of the genes in the consensus module (colored ‘turquoise’)

Genes (264): CIT, PTER, PLCB1, SRXN1, SCARF2, ZNF473, PVALEF, ZW10, PSPC1, PDXDC1, TBC1D25, TDRD12, PHF20, AP2A1, NRXN3, DNAJB7, LRRC10B, KLHL1, SLC30A4, TM6SF1, SSTR1, SHANK1, WIF1, ENO2, DLG4, UNC119, PRRT2, CHRNA4, GNAS, SH3KBP1, EGR2, SENP3, ZNF726, GRIN2D, PTGR3, TSHZ3, PDYN, DNAJA3, SREBF2, NUMBL, OBI1, SLC47A1, NOL4, CYP1A1, SLC12A5, ANO1, DRG2, SPATA2L, SLC4A8, BAIAP3, PDHX, PTPRO, SC5D, RTL8C, CBX8, CHP2, CHTF8, TMTC1, DCAF4, PAK1, SNAPC2, PLK5, ACOT8, TMEM255A, SUGT1, CUX2, ZFP3, AKAP8, ATP7B, PTPRS, NLK, STRN4, TBC1D8B, GCH1, TRPC5, SPINT2, PRIM1, PLA2G15, KCNH4, SLC25A22, TIGD7, MYH10, ARK2C, NEURL4, KCNK4, UTP4, OSBP2, VPS33A, MGRN1, NEFH, SLC38A1, ANKRD24, BEGAIN, STRN3, INSM2, VSTM2B, GEMIN4, CPNE7, CYP46A1, MEIOC, CES4A, TLE5, OPRL1, TMX4, MESP1, MMP17, DCAF11, SLC43A2, UPB1, ALDOC, LHB, ZSCAN5B, MLLT1, RHOV, UBE2Z, CALHM1, FLT3, EVPL, BFSP1, NIP7, CACNB3, ADNP, SAMD10, TUBG1, SEL1L, MCHR1, SULT1A2, GPR12, RNF121, SCRT2, PLEKHA5, C20orf203, TM6SF2, PACSIN2, DDX10, DIAPH2, IGFBP6, HDIP1, VAC14, NOG, ZNF48, CRTC1, GRK2, SPRYD4, IL11, FXYD2, CDH3, ATP6V0A1, MEX3B, ZNF28, INO80C, LENG9, MYO5A, INHBE, TRPC6, GATD1, USP25, HPS4, GRIK5, LBHD1, GBF1, SHFL, SBK1, PRR14L, SLC35F2, FHOD3, PGRMC1, NAGPA, CCDC62, CD82, LASP1, GNG13, PRDM11, CSNK1G1, ZNF592, THOP1, MAZ, NPIPA7, RNF157, CCDC86, DDA1, HS3ST3B1, PDK3, ZFP90, TIAM1, VPS51, KLK7, IER2, GPN3, CRHR1, TNPO2, SYNDIG1, C2CD5, BORCS8, NXPH4, DNAJC5, TTC39C, VPS18, POLR2C, TMEM121B, HS6ST3, QPCTL, GNB1L, CDH2, FAM209B, ZNF689, PRKACA, TMEM191C, FDX2, C12orf75, EIF4ENIF1, CFAP410, MESP2, AKAP5, TDRD9, CAPN12, PCDH8, WDR25, NRIP2, APBB1, TMEM184B, CA4, CSNK2A1, SEZ6L, PUS1, RDH12, FGF9, STXBP6, MIEF2, SYNE4, NEUROD2, BTBD18, PTCHD1, ARMC6, PPP1R37, ZNF582, ZNF77, ALOXE3, RHOT1, SLC6A4, AACS, MEAK7, NGB, FBXO31, CADM1, UTP14C, MAP7D2, RNF43, CDH8, UTP14A, C10orf95, ZNF541, ZNF714, MED31, INPP5A, BICD1, DPYSL4, KRABD4, ZC3H7B, FSIP1, CATSPERG, RTTN, CD99L2, MRM1
Column: elife-70779-fig8-data2.xlsx-Raw_enrichment_results-Unnamed_695
Caption: of the adjusted p-value of each term. See also Figure 8—source data 1 and **Figure 8—source data 2**  Enrichment results of the genes in the consensus module (colored ‘turquoise’)

Genes (265): CEP126, NTRK3, DEGS2, WIZ, ZNF493, FXYD2, SEC23A, HNRNPL, PRKCB, ARHGAP35, ZNF574, CDIPT, TNK1, YBX2, ADGRA1, UNKL, UBE2L3, PNMA8B, C19orf12, CDH3, ATP6V0A1, WDHD1, HAS3, TUBG2, MOCS3, CYTH2, PRRT2, SEL1L, DENR, STEEP1, RND1, STK35, CNMD, JPH3, SYT13, RHBDL3, CACNA1A, UTP4, FAAP24, OPRL1, CABP7, B9D1, RHNO1, NUAK1, KCNJ4, BAIAP3, TSPAN18, CABYR, ARMCX1, WDR13, AMIGO2, PFAS, C19orf73, CMAS, CAPN12, SLC7A1, CAPRIN2, TNFRSF13C, TERF2, DYNLT3, CKAP2, DDX10, CTXN2, MAPRE2, PSD, SLC9A7, CLIP3, SLC68A1, SULT1A1, GTPBP3, SULT1A2, TMEM74B, KCNC3, GAREM1, NF1, NOVA1, VPS18, ASPG, PRRG3, ADGRL1, DOK4, KLK10, NCAN, NUP88, CATSPERZ, FXYD6, AKAP10, NECAB3, CBLN2, MAP7D2, ANGPTL6, TCEA2, PSPN, REXO1, ALG11, CDIP1, BICDL1, ASPHD2, BEGAIN, LRP3, SCN8A, DLG4, ELAVL1, EPB41L1, PHOSPHO1, PYGB, PIF1, PDE2A, MTMR4, KCNMB4, CCDC62, C1GALT1C1, INHBC, ABCC1, ULK1, ACOT9, TINCR, SHANK2, ALG1, LRRN4CL, GALR2, CPAP, ACTN1, C1QL3, DEPDC5, GLS2, RBP5, UBE2O, TCP10L, DLK1, CBX4, PIGS, COASY, PLEKHA5, INPP5J, CALB2, RPS6KA3, ZSWIM9, KLK5, ISM1, SLITRK5, DNM1L, POLR3F, ANKRD13D, SLC7A6, ZFP91, GLOD4, SMIM10L2B, ARHGDIA, FANCA, L3MBTL2, FJX1, ZNF592, SLC25A42, NPIPA9, ZNF93, UBE2S, DGKE, FAM222B, STK32C, SCRT2, OR2C1, IPO4, AP4S1, ST8SIA5, BEAN1, HPX, FARSA, ABCB9, SPPL2C, GLYR1, CELF4, NCAM2, CHAC1, CACNB1, TTC19, RILP, DUSP14, ATF5, APPBP2, FLRT2, CADM1, AP2A2, GALR1, BRAP, CDH22, USP10, NLRP2, GPR176, GNA11, KCNQ2, MESP2, MARS1, ZNF689, CATSPERG, SLC39A6, RTL10, ZSWIM3, TSC22D3, FAM110A, SDR9C7, TLE6, NIP7, PI4KA, KREMEN1, SS18L1, USP12, CPLX3, ADARB1, NEURL1, LOC102724594, SLC9A5, MYZAP, CFAP119, GDPGP1, ADAM11, SPTB, SNAP25, OXGR1, GAS7, GRK3, SLC25A14, SHD, DACH1, TMEM97, NETO2, ZNF554, ZNHIT2, EGLN2, CEND1, LRRC37A, BRMS1L, C11orf87, SKA3, ZNF468, TTLL1, GRIP1, SUGP2, AQP11, SPATA2L, ZFYVE1, KLHL13, PDE4A, SYT7, SORL1, MEI1, PRPF19, PSMD3, PCDH20, KRAS, PEX26, ZSCAN5A, RAE1, FAM216A, GALNT9, ZFP28, TMED8, TMEM132C, CALCOCO1, ZP1, NRBF2, FXR2, SACK1G, EFL1, NKPD1
Column: elife-70779-fig8-data2.xlsx-Raw_enrichment_results-Unnamed_696
Caption: of the adjusted p-value of each term. See also Figure 8—source data 1 and **Figure 8—source data 2**  Enrichment results of the genes in the consensus module (colored ‘turquoise’)

Genes (261): ESRRA, HSP90AA1, GARIN5A, GATC, TANGO6, NLGN2, HDHD2, FIGNL2, NOS2, RPH3A, POLE, PCSK1N, CLSTN3, OPRL1, POLR3B, PHLPP2, SEZ6L2, ALDOC, ARHGEF17, CHTF8, RINL, ARHGAP36, DUT, HNRNPL, CYP2A6, INO80C, PUS1, CBX5, TRIM3, DAGLA, ZNF562, ARVCF, GLT1D1, SLC25A22, XKR7, GPATCH1, CPEB1, SLC25A23, NDUFAF5, SNAP29, COL2A1, APP, RASL10A, ZNF582, GRIA3, CDIPT, PCBP3, NPTXR, PTPRR, TMEM191B, INSM2, EEF1A2, TGM1, SMIM10L2A, RPA1, PRMT7, TNFRSF13C, NAGPA, ULK3, YBX2, STN1, C11orf87, RPRML, ARMCX2, ARK2C, FLT3, FKBP11, DEDD2, COCH, SEZ6L, CYGB, YEATS4, WARS1, ZNF57, FAM110A, TTLL12, ARMC6, TMEM132A, SMIM45, KIF5A, GABRA3, SPIRE2, ZNF470, SARM1, ZNF682, KATNB1, FXYD6, PAK3, CKAP2, KCTD14, AKAP1, TLE5, ASXL3, DCT, RAB15, PGAP3, ZNF208, GPI, MOCOS, RSPO4, ARHGAP20, BSCL2, CELF5, KAT7, ICAM5, NETO1, YARS2, CLCN7, IGLON5, METTL22, CENPV, PRPF19, UBASH3B, SACS, CMTM1, CDKN2D, RETREG3, RANGAP1, PPM1E, EPS15L1, CNMD, ZC3H7B, CACNG3, RANGRF, RTF1, NOB1, BIRC2, UNKL, HSD11B2, CCDC106, KLK10, RPS6KA3, WDR44, PPTC7, HRH3, ZNF521, MESP2, ST8SIA1, EIF2S3, MBTPS2, UNC13A, ACBD4, LMTK3, RNF112, RYR1, CCNE1, C20orf202, SULF2, FANCA, ACTR1A, PMEPA1, MZT1, BCAS3, FBXO34, FLOT2, EFNB3, CMAS, MYADML2, MRM3, C17orf75, BLOC1S3, ITFG1, RPAIN, FSD1, CTSA, KIAA0513, LRFN5, TM7SF3, TMEM186, UNC45A, MSL1, CCR10, SLC35G6, KCNG2, SCN4B, TSPAN7, FLRT2, TSPAN9, PPFIA3, SLC24A3, RNF157, DNAJC28, ABCB9, YWHAH, LONP1, PRKCG, ZNF774, AKAP8, BORCS8, EIF3C, CAPN1, ALPK3, MUC6, PTGES3, UBL3, MN1, CDK16, TERF2, ALDH1A2, LRRC4C, ATP8A2, LRRTM3, LRRC37B, SGSH, FBXL15, TAC3, PCDH8, B9D1, TM6SF2, PWWP2B, TP53I11, TMEM255A, RAP2A, CHODL, MTRFR, TMEM143, FBXL19, PPP1CA, INHBE, BUB1B, NOP56, CCDC86, HACD1, MEIS3, YPEL1, CILP, RBM11, GGT7, MTFMT, ZSWIM4, KLHL1, GALNT16, NPIPA7, DLGAP4, CCDC157, KLHDC4, ZNF174, MGRN1, KLF16, KNDC1, KCNG1, ZPR1, GALC, SLC35C1, CALM3, CFAP119, SAMD15, CHAC1, LRRC37A, GPR179, CALR, KRTAP5-7, EIF4ENIF1, EPS8L1, ACOT4, ZNF382, SSTR1, TMEM179, ARHGAP44, DENND5B, ZNF529
Column: elife-70779-fig8-data2.xlsx-Raw_enrichment_results-Unnamed_697
Caption: of the adjusted p-value of each term. See also Figure 8—source data 1 and **Figure 8—source data 2**  Enrichment results of the genes in the consensus module (colored ‘turquoise’)

Genes (259): GLYR1, NCAM2, PCDH8, FBXO31, FKBP1A, KLF5, CRY2, STRN3, PKP2, RAB22A, KCNB1, API5, KRTAP5-8, SLC17A7, AMN1, HACD3, SLC47A1, ST8SIA1, BOLA2, NTRK3, TSHZ3, TM6SF2, NACC1, TUBG1, SCN2B, KPNB1, ANKRD27, SLC35E1, CHP1, PNPLA5, NEFH, C10orf95, SNPH, ZNF335, SYNGR4, CNTNAP1, ZNF181, TCF25, FEN1, PTPRA, MARS1, HAS1, MAPRE2, CACNG8, CMTM4, NDEL1, PDCD2L, NOB1, SLK, SAMD10, ZGLP1, NNAT, SLC9A6, IPO5, PIM2, MTUS2, XIAP, OLFM4, DEPDC5, PITPNM3, CEP170B, RBM11, NAB2, TBC1D10C, CDT1, YJEFN3, ATOH7, PRDM11, TEF, UNC45A, SLC35F4, JMJD6, PSMD11, GNA11, USP11, POLR2A, CUX2, EPN1, GART, CHRNA4, MPND, CHD3, ZNF91, SLC26A11, MACROD2, RAPGEFL1, KLK5, TIGD3, TRPC5, PRIM1, RNF215, ALG8, FAM222B, SOCS7, LRRC37A2, NOTUM, C2CD4C, GNG3, CCDC144A, VWCE, WIZ, DACT3, ZNF821, ST8SIA5, RFPL2, DHRS13, PSMD3, SMIM45, KCNMB4, ZNF567, METTL2A, GRIA3, DISP2, HAS3, PNMA3, PRMT8, INSM1, ASB8, BFSP1, PITPNM2, PALM3, STK26, AHSA1, DTX1, CRTAM, GALNT9, PDGFD, HEXIM1, RSPO4, ZKSCAN2, SMPD3, TRHDE, MN1, ITPKA, VSIG10L, SPATA7, USB1, TAF4B, CTCF, PDE1B, MAP1S, SHFL, FZR1, GSS, P2RX6, DZIP1, AP3B2, ARF3, PITPNB, ASPDH, SPIRE2, TMEM186, SULT2B1, GDPD1, ZNF526, PDCD7, SFXN2, SLC2A14, ACVR1B, RIC8B, PIP4K2C, KRABD4, ALG1, ARHGAP20, MAPK8IP3, LRFN1, ITGA3, ZNF410, MAPK1, SBNO1, CAPN12, KATNAL1, SYT5, RABGGTA, ARFIP2, SLC8A2, SEZ6L2, ZC3H7B, CTIF, SEC23A, RORA, ZNF597, FHOD3, THUMPD1, PHKB, TANGO2, EPX, CPAP, CD6, ZNF829, CABP1, MED21, PGAM5, TIMM22, KCTD13, MARK4, STX1B, SENP3, STAM, SGSM2, DYNLT3, RHBDL3, GDPGP1, IL34, PRPSAP1, COPS2, RPS6KA4, PNMA1, JSRP1, SIK2, C20orf203, UTP4, C2CD5, FAM168A, CYP2A7, ZNF667, CBX6, TUBGCP2, RNF6, PMM2, SLC39A6, MBTPS2, MDGA2, ZNF304, ADAMTS5, WDR25, AP2A2, ZCCHC12, ZFP64, RRP7A, FXYD6, CLCN7, CARM1, INPP5A, ZNF626, FAM219B, BRMS1L, ACOT9, ZNF839, RCCD1, UNC119, SCN4B, PTGR3, GALC, FTCD, NLK, USP25, DACH1, TUBB4A, GPHN, ELAC2, SLC25A41, TMEM132D, TOLLIP, TLE6, ZP1, BEX5, SLC8A3, DGCR6
Column: elife-70779-fig8-data2.xlsx-Raw_enrichment_results-Unnamed_698
Caption: of the adjusted p-value of each term. See also Figure 8—source data 1 and **Figure 8—source data 2**  Enrichment results of the genes in the consensus module (colored ‘turquoise’)

Genes (262): ABTB3, ZNF667, CBFA2T3, SULT1A4, SCN4B, JHY, ARL17A, TNFSF9, ZNF470, INCENP, KLHL1, DHRS13, FAHD1, DUS1L, TAC3, EIF2S1, ZNF749, SEC14L4, CILP, KCTD13, MTRFR, MED26, GPRASP1, TSPAN7, IER2, VWCE, FHOD3, CA7, PNMA6A, CHTF8, TMEM74B, PITPNM1, HS3ST4, SCAF1, SLC2A3, DNMT3B, KRTAP5-9, FLRT2, ZNF570, SLC25A23, WNT10B, SIRPA, ABCD2, DOC2A, CLTC, MBOAT7, PRPF19, GSTO2, DDX55, KLK5, FZR1, WIPF2, DESI1, GLG1, SENP3, C17orf75, PPP6R1, AKAP10, FKBP1A, GDE1, BRAP, SPHK2, YIPF2, CDK8, CDK5R1, RPP25, TEF, SLC7A4, ZNF774, UBE2O, HS6ST2, NAPB, ADGRA1, NLRC3, AS3MT, GALR1, USP35, NRXN2, EXOSC6, ZNF66, SEC23A, ALOXE3, SEZ6, PARP11, PITPNB, NOP9, FGF13, MYH10, HNRNPL, CARMIL2, ANKRD27, DNAAF2, STK24, SIK2, PRKACA, HSD17B12, ANKLE2, RCCD1, SLC12A5, ERCC2, YJEFN3, BMAL2, VSTM2L, PLD6, DYM, PCSK2, PNPLA3, SEMA6B, TBKBP1, CCDC184, PTPRR, BRSK2, LTK, PIGS, PACSIN2, TLE5, TTC9C, MAPK8IP1, TPM1, RAPGEFL1, SLC5A3, RASL10A, NXPH4, ATXN7L3B, TMEM25, ARHGEF25, UCHL3, UBOX5, TCF25, GSK3A, CBX7, KLF5, AP4S1, TMEM186, MUC6, HAPSTR1, HOMER2, KCNQ2, NIPSNAP1, DDX54, SLC9A7, MED6, MOCOS, KIAA0753, PGRMC1, SLC7A1, ANGPTL6, MFSD12, HS6ST3, BECN1, PDK2, BCAT1, PTGIS, UNC119B, NRIP1, MMP15, ARMH4, TENM1, PPM1F, LSM14B, GRIA4, ZNF875, CACNB2, CILP2, FBXO33, RIMBP2, EIF2S3, KNSTRN, ATP1A3, COX10, TTC8, AP1M1, NCAM2, NPIPB12, LONP2, KIF5A, MFSD11, JPH3, ENDOV, NIP7, PMM2, CELF4, KLHL13, KCNN1, SLC25A16, BICD1, TLK2, DGCR2, SCYL1, ACOT9, TMEM97, RBBP9, MC1R, KLK10, SPATA7, APP, TMPRSS9, PPP1R1A, FDX2, FAM161B, ZFP90, ZSWIM9, KPTN, PCDH20, HDHD2, RBFOX1, YWHAH, OTUD5, FAAP24, HEXIM2, TOM1, RTN4R, UBE2L5, CYP24A1, SYN3, ATP8A2, EPOP, CRK, TRAF3, FXR2, CRYM, MNT, ZNF675, MMP24OS, SEPTIN3, FXYD7, ZNF410, AHNAK2, TIMM50, ZW10, TSPOAP1, PRC1, SHC2, LRRC10B, ZNF668, MAP2K1, GALK2, KIF21A, SYT13, TCEA2, CALB2, RAB6A, RTF1, KCTD1, XIAP, PPP2R1A, DLK1, CALY, POLE, HUNK, TIMM10B, CYTH2, DET1, KRT17, TAMALIN, MAPK8IP3, SLC68A1, C2CD5, SCN2B, ELK1, CCR10, PCNT
Column: elife-70779-fig8-data2.xlsx-Raw_enrichment_results-Unnamed_699
Caption: of the adjusted p-value of each term. See also Figure 8—source data 1 and **Figure 8—source data 2**  Enrichment results of the genes in the consensus module (colored ‘turquoise’)

Genes (261): PNMA6F, PSMD11, USP11, TUBB3, ESYT1, UBE2S, PGAM5, ARHGEF25, UTP4, CILP2, LENG9, WIPF2, RNF43, MAST3, TRAP1, GIT1, CDH22, TMEM229B, KRAS, SIPA1L1, POLR1G, LRFN5, SPRN, CAMSAP3, ARCN1, MYADM, B4GALT6, CYB561, SPPL3, TRAPPC6B, PROSER3, PRSS36, FMNL1, CD82, TMEM191C, SEZ6, KLHDC2, CYGB, FASN, GRIN2A, UBL3, PTPRA, PPME1, ATP6AP2, TTI1, TERF2, SYT7, ABHD8, LMTK3, MPZL3, RAP2A, ICAM5, ZNF215, SIRPA, SLC2A13, AMN, NKRF, SBNO1, VMA12, C11orf71, RIT2, FOXJ2, KLHL42, HES7, HAS3, ZNF549, EEF1A2, BCAT1, NAB2, PRDM4, KDM8, NR4A1, TOLLIP, BAHD1, KLHDC4, SP6, ACY3, RAP1GAP2, MAGEC3, WASF3, KLHL1, OPRL1, CACNA1A, KCNG2, HECTD4, GRIK1, THUMPD1, EFNB3, MESP1, ZNF74, CTIF, SAMD14, EIF2S3, TMEM223, INTS5, HAP1, RTL1, DTWD1, GRIPAP1, SLC43A2, MGAT5B, TLCD3B, RBBP9, LRRK2, B4GALT5, GFOD2, NECAB3, MAZ, ALDOC, GPC3, EID2B, EPS15L1, KNDC1, RASD2, R3HDM2, MMP17, SLC24A3, LRRC10B, PTGES3L, FKBP1A, CFAP20, CLTCL1, MC1R, RNF6, SS18L1, KREMEN1, RRP7A, MYO5B, DOP1B, INSM2, CA12, BTBD1, METTL22, ITPKA, RRAD, IGLON5, MFSD12, RFPL2, NF2, DCAF12L2, FHOD3, NPTX1, IL34, RASGRP2, PORCN, PMM2, MPHOSPH8, ZNF430, POLRMT, GRIK5, FASTKD5, DGKZ, B3GLCT, ZFP28, TMEM132A, HS3ST3B1, USP25, TTLL1, HSPA8, MEI1, LCTL, TDRD12, SIPA1L3, PIP5K1C, DBP, NYNRIN, DOK5, DNM1L, JAG2, MOB2, ZNF610, SLC35C1, DACT1, FXR2, MIS18A, WDR44, CELF4, UQCC1, CBLN1, PRSS8, ADGRL1, MSANTD4, LIN52, AP1B1, USP22, TMEM143, SAMM50, COQ6, PIP4K2B, SELENOV, KCNJ12, DOC2A, CALM1, ZNF681, LMO7, PDK3, UCHL3, PBX4, SV2B, TRHDE, CIC, SKIDA1, NARS2, SCAMP5, GNG7, TIPE1, CNNM2, GPATCH1, CPNE7, DDX21, HACD3, RPAP1, AARS1, SYNGR1, FDXACB1, LARGE1, KLK10, ZNF835, PRC1, TMEM132E, FLCN, LOC122526780, CNTNAP1, FBXO27, SNX32, GNAZ, PRRT2, SPATA7, PDE2A, TMEM25, TM9SF2, SORCS3, CRB3, ACTR1A, MZT1, USP7, ZNF821, PDE4A, SYNDIG1, PRMT1, CA4, GPRASP2, CELF5, RITA1, LYLDT1, DDN, TIMM29, SLC35E4, PSMC1, MEIOB, ADAT1, UNC45A, CCND2, PDZD9, GAS7, DMKN, KCNC2, FAHD1, TMEM121B, CDC6, NSF
Column: elife-70779-fig8-data2.xlsx-Raw_enrichment_results-Unnamed_700
Caption: of the adjusted p-value of each term. See also Figure 8—source data 1 and **Figure 8—source data 2**  Enrichment results of the genes in the consensus module (colored ‘turquoise’)

Genes (263): LTK, SCARB1, BAIAP2, LIN52, MAP3K14, ZSWIM4, ABAT, SYNGR4, INA, ST8SIA2, VAC14, NEFH, FRY, TDP1, HPRT1, EID2B, KLHL10, PTHLH, ADCY9, NCAM2, PBX4, CDK5R1, CORO6, MXRA7, PTGES3L, LMO7, MBD1, ARK2N, REXO5, DDX6, PPP1R9B, SORCS1, TUBGCP2, DYRK1B, STXBP6, TIAM1, EFNB3, TLCD3B, IPO5, PPM1E, ZNF574, CALM1, CTU2, KCNC2, MAP2K1, CSNK2A2, TSPAN18, NXPH4, SLITRK4, TUBB3, STMN3, GAL, NPHS1, CPT1C, KBTBD3, SEPTIN5, RIT2, FDX2, VPS33B, SYN3, TINCR, CAMKK2, ZNF649, HERC1, KIFBP, ZNF416, LIG3, LRP3, PRRT2, WNT3, WDR74, MYCBP2, ZNF286A, M6PR, CLEC16A, ARG2, SREBF2, FAM222B, SCO1, INHBE, KRT86, CARM1, SLC9A5, FBXO33, BEX1, DPF1, B4GALNT1, ALKBH6, BCR, LBHD1, P4HA3, ZNF726, ACE, MESP2, HEATR3, FOXRED2, CRY2, PNCK, EEF2K, HAS1, MAP1LC3A, APPBP2, PIP5K1C, CDK8, SLC24A3, TIGAR, HRH3, SPATA2L, P2RX5, PNPO, MAP4K2, DUSP8, TP53RK, FAAP24, CELF4, SPATA2, TUBB4A, CHAF1B, DAGLA, ENTPD6, VSTM2B, TK1, PDYN, MED31, GIT1, EXOSC6, VPS39, EIF5, SARM1, RCCD1, PEG3, RHEBL1, FBXO22, CSNK1D, PARVB, C15orf61, LRFN1, ULK1, PLBD2, VWCE, PAFAH1B3, VCPKMT, SYNDIG1L, ZNF528, PACSIN2, DDA1, ARHGEF17, DTX1, GNRH2, MEIOB, SLC32A1, CADM1, PDK3, TUBA8, KRAS, TFE3, FZR1, CLMP, PSMD7, PRKCG, STK35, RILP, CHRM4, BRSK2, ANKLE2, WSCD2, DAAM1, ZNF714, EDC4, ARCN1, SPAG4, RAI1, KLF5, C2CD4C, TTLL12, PSPC1, CASK, MGAT3, SHBG, CHD3, KANSL2, KRT17, GABPB1, LASP1, TNFRSF13C, YARS2, KATNAL1, TMEM97, TENM4, RNF41, NIP7, COMMD3, SYT7, CABP7, TRIM72, VAT1L, PIK3R2, LRRK2, SMARCA4, SYNGR3, RPUSD2, TAB3, TJP3, OSBP2, KCNJ12, BRMS1L, ZW10, ZNF493, ZNF628, VAMP2, USP12, TTC7B, DDX55, SLC35E1, PYDC1, RGS6, NOL4, RTN2, CNTN1, HS6ST2, CDIPT, CA11, MAPK3, TM6SF1, SMARCA1, TOM1, SPINT2, PCCA, CBLN4, NUDT14, CLEC4G, AP1B1, TMEM25, SULT2B1, EBP, TM7SF3, RUNDC1, SMIM17, THOP1, AKAP8, LIPG, UBE2L3, RIC3, OSBPL8, CDC6, ADISSP, C11orf68, KLHL22, HAPSTR1, URB1, FGF22, NLRP2, GSG1L, ZNF839, SEPTIN6, VAT1, NKRF, SFXN2, ZNF41, MDGA2, LOC102724594, CYP2E1, NAA20
Column: elife-70779-fig8-data2.xlsx-Raw_enrichment_results-Unnamed_701
Caption: of the adjusted p-value of each term. See also Figure 8—source data 1 and **Figure 8—source data 2**  Enrichment results of the genes in the consensus module (colored ‘turquoise’)

Genes (254): CCDC47, CALB2, CACNG2, ZNF106, NIPSNAP1, CCDC106, KIF5A, TRIM37, PTF1A, MED26, DMXL2, CCDC92, DEDD2, CSNK1G1, ACTR5, YPEL1, UCHL3, GNB1L, TTC7B, YIPF2, SART3, NTHL1, PRC1, THOC5, CAPS2, SGSM1, MYO5B, TTC19, DAGLA, SEZ6L2, DBNDD1, GINS3, SYCE1, PIP5K1C, TERF2, DEF8, RDH11, NBR1, SEPTIN3, GRIN2D, DNAAF9, TGFBR3L, B4GALNT1, FERRY3, CHRM1, PEG3, PGM2L1, AMN, PDCD11, NALCN, PUS1, LRRC10B, KRTAP5-1, PFAS, MED21, SYT1, LARGE1, RAB9B, ZWILCH, MOB2, TESMIN, NFE2L1, ZNF493, GRAMD1B, PPHLN1, LASP1NB, PLPPR3, RMI2, ARL4D, CRYM, PPP2R1A, ZNF675, SKA3, DNAJC5, ZNF554, SPINT2, SHC2, MAPK8IP1, EFNB3, RAB3A, DCAF4, CALM1, GDPGP1, ALPK3, PVALEF, STK35, ZNF682, XPNPEP2, FUT1, GGT7, PRR19, ADNP, LRRC36, MAP2K5, NF1, MAP3K10, DDX54, GCHFR, ANKRD42, SYN1, ASIC2, ZNF529, C11orf71, PI4KA, DNAAF2, SPHK2, KRABD4, RAB3D, VMA12, CATSPERG, ST8SIA5, KRT81, RNF34, PPP2R5B, MPPED1, HAP1, MPHOSPH8, AS3MT, ACE, GABARAPL1, AFF2, DDX28, C19orf12, RPAP1, OBI1, LYSMD4, FEN1, TOX3, CCDC91, SMIM10L2B, SPRING1, NRG4, TBC1D25, DYRK1B, PABIR2, VAC14, AP2A1, MIEF1, SV2B, CDYL2, STK24, NLK, OPA3, SIM2, MAPK3, TUBA1B, R3HDM2, ZNF48, USP7, LRFN3, POLR3E, TMC2, CCDC120, CNTN1, AURKA, HK1, AMBRA1, RPS6KA5, DDX6, FAM168A, ATL1, ZNF304, JMJD6, GID4, ZPR1, UBE2L5, NLE1, TTLL12, TAB3, WASF3, CALY, SYT4, ADPRM, PKP2, AGAP2, CRIP2, LRFN5, SPATA2, ZIK1, FLOT2, ARCN1, TMEM255A, SYNDIG1L, CACNB3, SBK1, GPI, RBM12, SHISAL1, SEPTIN6, RUNDC1, LTBP2, ACLY, KCNAB3, PYGB, INSM1, ZNF843, CDC25B, CACNA1G, SAFB, FANCA, RPRML, KRT222, SYNJ1, C17orf100, APP, NOVA1, ANKRD52, GID8, LANCL3, RBM11, PHLPP2, WIZ, PDZD4, BRI3BP, CACNG8, TM7SF3, HES7, TMEM191B, EXOSC6, LMO1, TP53I11, XPNPEP1, MYCBP2, CAMSAP3, CAMKK1, SKA1, GRIN2A, TMPRSS6, FOXK2, CORO7, DRG1, PRKACA, GP6, EIF1AD, CDT1, TNFRSF13C, MATK, SLC37A4, JKAMP, CRHR1, RASL11A, TIMM50, TRMT61A, LRP3, CCDC157, MAPRE2, ZNRF1, ZNF28, TIMP2, AASDHPPT, UNC13A, RPA1, KL, LRRN4CL
Column: elife-70779-fig8-data2.xlsx-Raw_enrichment_results-Unnamed_702
Caption: of the adjusted p-value of each term. See also Figure 8—source data 1 and **Figure 8—source data 2**  Enrichment results of the genes in the consensus module (colored ‘turquoise’)

Genes (258): GUCY1A2, LCTL, CANT1, CDCA5, WDR13, STAC2, SEZ6, KDM2B, ZNF778, SPHK2, CORO2B, DLG2, SNAP29, MGRN1, ZSCAN5B, VAT1, DUSP3, TTC7B, ZFR2, TMEM132E, RPS6KA5, MTFMT, SMNDC1, TCF20, MYO15A, MED21, QPCTL, CENPV, EIF4ENIF1, DGKZ, NTRK3, MAGIX, ARHGDIA, ZNF208, ZNF567, ATRN, RDH12, CLIP3, SNN, MPPED1, CCNE1, ZNF689, TMEM38A, PHF20, PLPPR2, ZNF304, RTL10, CALB2, CATSPERG, PSPC1, TTC9B, SLC37A4, NOP56, PANK2, RTN1, KCNN1, RPGRIP1L, BSCL2, ATP6V0A1, SELENOV, TMEM185A, INCENP, GSS, TACR2, IFITM10, EIF3C, DDX6, VPS39, MAP3K10, MAPK1, RIC8A, ZCCHC18, SMIM10L2A, DCC, CORO1C, GPR12, GH1, SCN3B, ARK2C, EIF2S3B, INHBC, CYP27B1, HAPSTR1, ZNF468, ATF5, SARM1, HSPH1, COCH, KLHDC2, AP2B1, CDH8, PPP1R12C, TRIM66, DBP, RAB6A, FEN1, RITA1, GALNT9, SYT7, ELFN2, ELK1, ZFP1, KCNG1, BMAL2, TMEM145, HYOU1, HSD11B2, KIF21A, PIP4K2C, EXOSC6, ZNF530, TMTC1, CDH13, SPIRE2, CSTF1, SV2B, GRIA3, POLD3, SLC9A7, PHLPP2, KRT8, TM9SF2, HDHD2, RNF215, PTPRA, DGCR6, ZNF556, ZNF610, LANCL3, CYTH2, NIPSNAP1, ASGR1, THNSL1, FXYD2, RASD2, KCNH6, DHDH, PEAK1, PRC1, EEF2K, CNNM2, LIN7A, ALOX12B, GDPD1, GPR68, TBCD, AARS1, ATG13, DOC2A, MBD2, CLEC16A, SETBP1, CALHM1, UTP14A, GPI, LRRC57, BCAS4, NIN, TMOD2, PRDM11, TMEM255A, PSMD7, VSTM2B, TJP3, PRPH, NDFIP2, KPNB1, DNAJC28, NAPB, ADAMTS5, GRK3, HSD11B1L, ATP2A3, ATF7IP2, FLT3, ESRRB, CIC, RAD51AP1, FGF14, ZNF66, MAP2K4, RTL6, BAG5, ST8SIA2, CRTC1, RTL8B, RTN3, NF2, SYNDIG1, LTBP2, POLRMT, IGHMBP2, KCNAB3, INO80C, RHBDL3, L1CAM, RND1, NRIP1, LMO7, ZNF48, VPS35, VAMP2, PPP1R16B, SPRN, ADGRL1, SLITRK1, KRT23, CADM1, LBHD2, AZU1, GGN, HS3ST2, DUSP8, ZFYVE1, PRICKLE1, PUS7L, FGF9, GALR3, AACS, UBE2Z, ELAVL1, LRRC37A, KCNQ2, KLHL10, UNC119, HRK, SLC25A17, RANGRF, SULT4A1, NBEA, HLCS, ZNF512B, MARCHF9, ESRP2, CA10, KCTD13, PDCD2L, PKD1, SLC5A2, RHOV, IFNAR1, MBOAT7, CST6, CERS3, TEDC1, XKR7, ZNF772, DOC2B, OSBPL8, MFSD11, EPS15L1, SPRYD4, FANCM, MDGA2, TIMM29, RTN4RL1, XK, SNAPC2
Column: elife-70779-fig8-data2.xlsx-Raw_enrichment_results-Unnamed_703
Caption: of the adjusted p-value of each term. See also Figure 8—source data 1 and **Figure 8—source data 2**  Enrichment results of the genes in the consensus module (colored ‘turquoise’)

Genes (255): FKBP11, MMD, RMI2, CDK16, PPFIA2, CAPRIN2, MYCBP2, LONP1, ALDOC, GTSE1, GNRH2, CTIF, ZNF416, MDGA2, PLA2G15, PIN1, ZNF528, ARHGAP44, SULT4A1, TOP1, GDI1, CCNE1, ZNF181, ALKBH8, MMP24OS, TUBG1, GIT1, SYTL2, FXYD6, SYP, OCRL, USP12, NALCN, PUS7L, SLC38A6, HAUS2, PDCD7, CPNE7, RTL8C, GLS2, LIN7B, VPS51, RASL10B, NMRK2, ANKRD54, SCEL, MGAT5B, ZNF512B, TXNDC11, HIPK4, C1GALT1C1, BEAN1, ST8SIA2, ATP6V0D1, QTGAL, ELAVL3, RNF24, HYOU1, BOLA2, KRT17, RPS6KA5, FBXL20, CHRDL2, C17orf75, CDKL1, ABHD12B, DET1, POLR3E, P2RX6, USP25, HES7, TMEM117, SLC5A3, PRR14L, IDH3A, SLC35E1, IRF2BPL, LIG3, WDR7, RAB26, GLYR1, ZNF529, CA11, DMWD, DBNDD1, YPEL2, RAB3D, DLGAP4, LRRK2, DYNLT3, ARK2C, SLITRK5, GPR68, PDCD2L, ZNF91, PLPPR3, TTC9B, VCPKMT, TEX30, ZNF845, INCENP, PCSK1N, MYH10, ARVCF, NECAB2, CABP7, DOC2A, ZNF57, STRN3, CKAP5, UBE2G1, IFITM10, EID2B, PACSIN2, DBP, DCLK1, SAMD10, ATP9A, RGS9, ADAMTS10, MAMLD1, AAGAB, DLG4, METTL1, ALKBH5, ZNF134, TMEM145, NBR1, ZIK1, MC1R, FOXRED2, INTS5, ZFTA, KLHL42, INHBE, SIN3B, SYNDIG1, ZNF821, GRIN2A, FTO, SPRED3, DUSP5, TMEM132C, PPM1F, FAM174B, MCAT, PPME1, RHOF, PHLPP2, SIRT3, RPH3AL, AARS1, NEURL1, SP6, ARHGEF25, ACTN1, ZC3H7B, CFAP119, NF2, RUSF1, PTPRA, MEGF8, SIAE, RPRML, ORC6, GNG3, SYT5, KCNC3, FTSJ1, INA, SLC39A6, VPS11, ZNF569, PLBD2, RBFOX3, ZNF106, ARMC6, DGCR2, PDXP, MATK, SLC1A6, MPP3, GH1, VAT1L, DPH1, UPK2, GPR158, CCDC88C, USP31, EIF5, GAL3ST3, UBE3B, DAGLA, RIOX1, SEZ6L, B3GLCT, ZNF430, NIPA2, ZNF287, DYRK1A, ACSL4, SKA3, MTUS2, ZNF331, RANGRF, MAFG, SV2B, ZPR1, PPP1R13B, ADNP, TM2D3, CYP2E1, PNPLA3, GART, FAM241B, EIF4ENIF1, SLC9A6, XK, ALOXE3, SYT13, MAPK6, TEKT5, ACLY, CTSD, R3HDM4, SCARB1, SPATS2, TLCD3B, LILRB5, MAST3, CPAP, AREL1, CHAC1, LMTK3, FBXW8, APMAP, RAE1, KIF3B, ADISSP, SYT1, PHOSPHO1, TIAM1, NDUFA9, CHRM4, ADAT1, TPCN2, SLC25A14, KRT18, ZSCAN5A, CYP27B1, FAM222B, TSHZ3, POLE, MANSC1, NRIP3
Column: elife-70779-fig8-data2.xlsx-Raw_enrichment_results-Unnamed_704
Caption: of the adjusted p-value of each term. See also Figure 8—source data 1 and **Figure 8—source data 2**  Enrichment results of the genes in the consensus module (colored ‘turquoise’)

Genes (255): SNN, GALNT16, ZNF675, CCDC157, CDR2, ATP6AP2, PGM2L1, ASPHD2, HS6ST3, TCEA2, AMFR, MLST8, CHP1, CACNA1F, FGF14, CERK, VAT1L, CCDC88C, DCT, ELAC2, IKBKG, ZNF154, BCL2L10, RTL6, PLPPR2, TTC9C, ZNF493, PAK3, RBM20, SAMD10, ENTPD6, OTOGL, EEF2, LIPG, PHLDA2, SLC25A42, CLTCL1, SYCE1, ATF7IP2, RAD51D, AKAIN1, ZNF668, CSTPP1, PIN1, ZFR2, NXPH3, MYPOP, CASKIN1, FGF9, GALNT8, CERS3, COL13A1, TDRD9, PSMD11, MAPK3, ELMOD1, ZNF28, CACNG1, FRY, HUNK, NOTUM, FLOT2, NEU3, SPRYD3, GRIA3, TDRD12, SPINDOC, SGSM2, SLC7A4, ST8SIA5, DHX40, GALR3, C19orf73, ADRA1D, MED26, ACOT4, VAMP2, DHRS11, PORCN, ZNF569, ZNF821, LBHD1, STN1, B3GNT4, KPNB1, FXYD6, YBX2, TRIM9, GLT1D1, INTS5, INCENP, DBP, TVP23A, AMBRA1, CA11, RAB22A, TMEM117, CMTM1, CARMIL2, DOC2B, SHFL, SLC7A1, MLLT1, PRKCG, VPS11, PPP6R1, ANKRD27, SLC5A3, ATP23, ACYP1, TLE6, NOG, ZIK1, TESC, CABP7, MAP3K10, TEF, KCNE2, MBOAT7, UBOX5, CCDC144A, KCNH3, NDRG3, CDC50B, CIPC, CDC25B, AVP, TANGO2, ZNF551, KIF23, MAGEC3, DENND5B, SLC7A6, UTP14A, SF3B2, PROSER3, HES7, SPRING1, ZC3H7A, EARS2, SCN4B, PHLDB3, DUSP3, NLRP2, VAC14, TRIP11, ME3, NPIPB12, ZNHIT2, PRICKLE1, CCNA1, PIK3R2, MEGF8, ATL1, UNC119, ATP8A2, NRGN, CAPN12, SKOR1, YWHAH, AKAP8, PNPO, MOCOS, SLC6A15, OBI1, NDEL1, SMIM10L2B, SLC37A1, CD99L2, BRI3BP, PRIM1, TVP23B, PTHLH, ZNF570, DNAAF2, RASL11A, SPNS2, GPC3, MOCS3, AP4S1, CBX8, C20orf203, ARF3, ANO1, CDKL1, SLC16A8, LRRC57, DYNLT3, RYR1, MBTPS1, PYGB, SLC37A4, HAP1, ZNF667, PVALB, NEUROD2, MMP24, ARHGDIG, DEF8, PSMD13, ZNF41, PARVB, SLC35A2, RBFOX1, TUBGCP5, ZFP64, SLC38A1, TMEM62, KCNH4, ZNF181, DNAJA4, GIT2, PGAM5, HDIP1, HACD3, METTL1, KRABD5, AZU1, CDYL2, MPP2, FAM174B, PLD3, GARIN5A, PGS1, CORO6, BORCS5, TULP2, TTLL12, SLC35C1, ZNF280B, KISS1R, NCAM2, OCEL1, FBXL19, ST8SIA3, MESP1, SRSF6, BAG5, HINFP, PDCD11, IPO7, ZNF653, LIAT1, FANCA, GAS7, KIF5A, ST8SIA2, CTSD, TUBG2, GPR68, GAD2, PSMD7, EFNB2, LTBP4, SCN4A
Column: elife-70779-fig8-data2.xlsx-Raw_enrichment_results-Unnamed_705
Caption: of the adjusted p-value of each term. See also Figure 8—source data 1 and **Figure 8—source data 2**  Enrichment results of the genes in the consensus module (colored ‘turquoise’)

Genes (257): TULP2, SCN4B, ZFP1, NUMBL, CCDC91, TBKBP1, WNT10B, MARK2, ATP9A, TMEM179, SLK, TRIP11, B4GALNT1, INTS5, CHP2, FBXO21, EBP, XIAP, RIC8A, CHAF1B, RTF1, MYO5A, LZTS3, ZNF48, CLTC, CMTM4, LGMN, MTHFD1, NUDT21, TLE5, PPP1R13B, CRABP1, IGFBP6, SYN1, GABRQ, SLC16A7, NUDT4, SLC35E4, SHANK2, CBX4, SLITRK4, SACK1G, SEPTIN5, NEDD4L, MAP2K1, ZNF575, MAGEL2, METTL22, PFAS, CRY2, R3HDM4, STX1B, GFOD2, GLG1, RMI2, MIS18A, ZNF441, ABCG4, PRNP, MAP6, CARS1, CA11, FAAP24, DPF1, MLST8, LIN7A, RSL1D1, PACS1, ANKRD26, NF1, MPP3, PIM2, C19orf73, RAC3, NANP, ZNF267, KLHL13, FDX2, CTR9, TMEM223, OXGR1, TXNDC16, NOVA2, HYOU1, DESI1, TMEM191C, KL, LRRC37A3, SRC, ZNF91, FHOD3, TAC3, LRRC49, PKNOX2, EDN3, NPHS1, SCAF1, ARSG, CPAP, DPAGT1, G6PC3, DKC1, LSM12, RTL8B, CBARP, ACP2, DHRS13, OPRL1, SLC39A9, SLC35F2, ZNF681, CALHM1, CORO2B, GINS1, TCEA2, LBHD1, BORCS8, CHRDL2, CREBL2, PUS7L, NETO2, VPS33A, SMPD3, KLHL10, KCNJ4, SCO1, NALF1, RTN4R, ATL1, MYH10, ZNF30, KATNAL1, RNF6, PPP1R3F, EPB41L3, TXNDC11, RNFT2, GNAZ, ZNF468, NDFIP2, NECAB3, CAPN1, PHLDA2, ZDHHC22, ATP23, AMN1, MN1, PRPF40B, SLC38A1, PIP4K2C, HS3ST2, ABHD8, ACACA, RAB3A, SHFL, FAM174B, KCNA1, RFPL2, CCNDBP1, PKP3, TMEM132D, ZNF570, DGKE, ZNF671, HIPK4, MBD1, MYBBP1A, SHISAL1, TSPAN7, LRRN4CL, ESRRB, MSL1, CDK5R1, FAM222B, ATCAY, PNMA1, MNT, VPS53, ZNF653, ARHGDIG, PSPN, ZSCAN18, SLC25A15, CTIF, COX10, LENG9, FLT3, CACNG8, NIN, CYP24A1, TTC9B, UQCC1, PYDC1, KLHDC2, HNRNPL, PLD6, AMIGO2, FBXL19, MYO5B, ATG13, ALG12, ANKRD54, ZNF551, HSDL1, ATP6V0A1, SPIRE2, CALB2, ASPDH, WIZ, BBIP1, CASK, SLC35G6, BRSK1, TEKT5, CNFN, CCDC157, INSM2, FASTKD5, RRP1B, ASPG, CENPN, SCN2B, L3MBTL1, ECSIT, TMEM38A, CCDC88C, MESP2, LRRC28, KCTD17, ATP2A2, DZIP1, ANKLE2, CHORDC1, TEX30, MPPED1, TIMP2, NFE2L1, URB1, ARHGAP36, RDH13, ZBTB7A, DOP1B, PGAP6, SLC9A6, ZNF470, HAUS2, PTGES3L, MAZ, AIFM2, AACS, NUP50, CAPN12, AP2B1, RNPS1, PSMD7, AP5S1, FAM117A
Column: elife-70779-fig8-data2.xlsx-Raw_enrichment_results-Unnamed_706
Caption: of the adjusted p-value of each term. See also Figure 8—source data 1 and **Figure 8—source data 2**  Enrichment results of the genes in the consensus module (colored ‘turquoise’)

Paper: PMC9005191 (part 70 of 167)
